Paper: PMC4013791
Gene lists read by software from the paper's tables and supplementary files (Rummagene). Names were converted to human gene symbols, whatever the organism studied; row order is not kept.

Column: v1.xml-Table_2-Unnamed_0
Genes (23): TSC1 MECP2 FMR1 FOXP2 CDKL5 CASK SCN1A CACNA1C PTEN NRXN1 TSC2 SHANK3 MBD5 CNTNAP2 FOXP1 GRIN2B RBFOX1 SCN2A EHMT1 DISC1 TCF4 PCDH19 AUTS2
